Gene lists read by software from the paper's tables and supplementary files (Rummagene). Names were converted to human gene symbols, whatever the organism studied; row order is not kept.

Genes (11): DDIT3, HSPA5, TJP1, CASP8, GAPDH, EIF2AK3, ATF6, CLDN3, TLR4, CASP3, MUC2
Column: mmc1.docx-1-Gene

Paper: PMC11067738
